Paper: PMC12417819
Source: Rummagene, which extracts columns of genes from supplementary tables. Genes are given as human symbols even where the study used another organism, and not in the table's order.

Column: noaf061_suppl_supplementary_table_s1_figures_s1-s7.docx-0-Gene_name
Genes (143): POLE SMAD4 FANCM GREM1 SDHD CREBBP PALB2 FANCE ATM PDGFRA MUTYH EPCAM DDB2 TSC2 SPRED1 ERCC5 CHEK2 ERCC2 BRAF AXIN2 PTCH1 PMS2 RUNX1 MAX FANCA FANCF NF1 SMARCB1 WAS MAP2K2 ENG PRKAR1A DIS3L2 CTR9 BUB1B GPC3 FANCL CDK4 PRF1 SDHAF2 REST LZTR1 MAP2K1 RAF1 ETV6 PTEN VHL BARD1 ALK FANCC FANCD2 SOS1 DICER1 STK11 NTHL1 FLCN POLD1 SBDS KRAS MET CXCR4 BRIP1 NHP2 SUFU EXT2 CDC73 NRAS PTPN11 TERT RIT1 ERCC3 PAX5 CDKN1B FH ANKRD26 DDX41 EXT1 XPC MLH1 GATA2 BLM CEBPA STAT3 NBN WRN CDKN1C SDHA ELANE PHOX2B SETBP1 CBL MPL FGFR2 NSD1 RAD51D SMARCE1 RAD51C ERCC1 IKZF1 SDHB XPA SHOC2 BAP1 SPRTN CYLD BMPR1A RFWD3 TSC1 SMARCA4 AIP FANCB MEN1 HOXB13 TP53 FAS SLX4 POT1 FANCI NF2 MITF BRCA2 RECQL4 MTAP RAD51 CDKN2A MSH2 BRCA1 NOP10 EGFR KIT HRAS APC TMEM127 SRP72 MSH6 WT1 CDH1 RET RB1 EP300 RHBDF2 ERCC4 SDHC
